Paper: PMC9584894
Source: Rummagene, which extracts columns of genes from supplementary tables. Genes are given as human symbols even where the study used another organism, and not in the table's order.

Column: 41598_2022_Article_22295.nxml--Gene_code
Caption: to understand the potential molecular mechanism by which Hakai could be involved in inflammation, HCT**1**  List of identified proteins in Hakai interactome analysisILF3CPSF6NUDT21DDX17DDX5SRSF1FSCN1VCLNARSKHDRBS1VARSDDX3XHADHAFASNACLYPCK2TRIM28CCT5CDC37PRKDCALDH18A1EIF3DRPL13RPL6RPL18EIF4A1
Genes (26): ACLY, ALDH18A1, CCT5, CDC37, CPSF6, DDX17, DDX3X, DDX5, EIF3D, EIF4A1, FASN, FSCN1, HADHA, ILF3, KHDRBS1, NARS1, NUDT21, PCK2, PRKDC, RPL13, RPL18, RPL6, SRSF1, TRIM28, VARS1, VCL
